Source: Rummagene, which extracts columns of genes from supplementary tables. Genes are given as human symbols even where the study used another organism, and not in the table's order.

Genes (16): ANO5, APOL1, BBS1, G6PD, GCH1, GNRHR, HFE, MFN2, PGAM2, PYGM, RP1, RPGRIP1, SEMA4A, TERT, TGM1, TTR
Column: MGG3-5-516-s001.xlsx-Table_S1-Unnamed_7
Caption: one autosomal recessive/digenic recessive, one X‐linked recessive, and one X‐linked dominant inheritance (Tables 1, **S1**)  Table S1 List of conditions identified in this study by inheritance pattern in Puerto Ricans (PR), African Americans (AA), and Dominicans (Dom), identified through the analytical pipeline. Table S2 List of conditions identified in this study by inheritance pattern in Puerto Ricans (PR), African Americans (AA), and Dominicans (Dom), identified through literature review  Click here for additional data file

Genes (20): BRCA1, BRCA2, CFTR, COL27A1, DHCR7, FMR1, GALT, GBA1, HBB, HGD, HPS1, HPS3, IL1RN, MESP2, SCN2A, SERPINA1, SLC46A1, SMN1, SRD5A2, TULP1
Column: MGG3-5-516-s001.xlsx-Table_S2-Unnamed_4

Paper: PMC5606885
